Source: Rummagene, which extracts columns of genes from supplementary tables. Genes are given as human symbols even where the study used another organism, and not in the table's order.

Genes (18): FKBP5 TAS2R16 COMT OPRM1 DRD2 DRD1 FAAH CNR1 CALD1 ALDH2 GABRA2 ADH1C GDNF CHRNB3 ANKK1 ALDH1B1 DRD3 WFS1
Column: jpm-12-00690.nxml--Unnamed_0
Caption: genetic association analysis results are presented in Table 1 for potentially addictive substances and **Table 2**  Genetic association analysis results regarding addiction candidate genes and potentially addictive behaviorsGeneFOXN3GDNFCNR1DRD1DRD2ANKK1DRD3DRD4CHRNA5/A3CHRNB3OPRM1GABRA2TAS2R16FKBP5ALDH2ALDH1B1ADH1CFAAHCOMTWFS1CALD1

Paper: PMC9144496
